Paper: PMC5908788
Source: Rummagene, which extracts columns of genes from supplementary tables. Genes are given as human symbols even where the study used another organism, and not in the table's order.

Column: 41467_2018_3898_MOESM7_ESM.xlsx-peptide-Substrate
Caption: TF DNA-binding21,22. We next carried out phosphorylation profiling following the TiO2 enrichment23 (Supplementary Fig. **4**)  Supplementary Data 4
Genes (60): AAK1 ABCC9 ACLY AHNAK BAD CNOT12 CRYAB CTNNB1 DYNC1I2 EGFR EHMT2 EIF4B EIF4E EPS15 FBXW8 FLNA FOXK1 FOXK2 FOXP3 GPSM2 HDAC2 IRS1 IRS2 IWS1 KHDRBS1 MCRIP1 MECP2 MED1 MYH9 NDRG2 NEDD4L NFRKB NR2C2 NUDT14 PDXDC1 PER2 PGRMC1 PHF2 PPP1CA PPP2R5D PTEN PXN RAB3IP RAF1 RANBP3 RPS3 SAFB2 SLX9 SNX2 SPTAN1 STAT5A STAT5B STIM1 TPR TSC2 UGDH ULK1 VAMP4 WIPI2 YAP1
